Paper: PMC8530444
Source: Rummagene, which extracts columns of genes from supplementary tables. Genes are given as human symbols even where the study used another organism, and not in the table's order.

Column: CTM2-11-e528-s005.xlsx-S4-Unnamed_1
Caption: NLRP3 promoter was hypomethylated in tumor tissues in the majority of tumor types (Figure **S1**)  TablesS1‐S9  Click here for additional data file
Genes (14): CD160, VSIR, CTLA4, PDCD1, LGALS9, CD244, LAG3, BTLA, CD274, HAVCR2, LAIR1, NECTIN3, PDCD1LG2, TIGIT

Column: CTM2-11-e528-s005.xlsx-S7-Table-S7_The_gene_sets_used_in_this_work_for_evaluating_immune_cell_infiltration
Caption: NLRP3 promoter was hypomethylated in tumor tissues in the majority of tumor types (Figure **S1**)  TablesS1‐S9  Click here for additional data file
Genes (653): MMP12, CD86, IL17RA, LTC4S, RDX, SLC18A2, SELP, BTN3A2, CCL13, AHCYL1, MICA, ADGRE3, FADD, ITGA4, RAET1E, ERBB3, FBXO30, ILDR1, CTPS1, CD48, SH3KBP1, UPP1, NFATC2IP, CDC25C, CD79B, CNR2, GFPT2, CD4, EGR3, AMPD2, CD36, PTGIR, BBS12, OGT, IL4R, LGMN, GPR183, ATP5F1A, TMBIM6, CDH3, HUNK, CCNA1, ACTG1, TRAT1, NR4A3, TNFRSF6B, COL23A1, TRAF1, BACH2, CSF2RA, CSF3R, CDK5R1, RTKN2, EMP1, CHST15, KIF11, IL17RE, ANK1, FURIN, MRC1, CFP, CPM, ST3GAL6, CD52, B3GAT1, DAPK2, CD1D, MARCO, FCRLA, FCRL2, GASK1B, MARCKSL1, CD207, CSF1, PKD2L2, NRP1, DPP4, CD14, MS4A2, HEY1, IL17A, BTNL8, ADAM8, CARD8, UBASH3A, PNOC, C5AR2, AKNA, P2RY14, LAMP2, PRSS23, LILRB5, DACH1, MBP, LAMP3, ADAMTS12, PELO, ITGA9, DDX55, LONRF3, CD2, IGF2, CLEC9A, CAPG, CTSZ, GNAI1, NCAM1, MDH1, SLC6A4, IL3RA, CYTH1, STEAP4, MMP25, ARHGAP25, ABCB1, UBD, FCGR2A, HSPB6, PLEK, RYR1, HELLS, CREB5, HS3ST1, CD40, CYRIA, CD72, HIVEP2, CMA1, STAP1, HDGFL2, HLA-DQA2, CTSS, TYRO3, DUSP14, SELE, IRAG2, NCR1, F12, FCRL3, DNAJC12, BST1, TIGIT, GREM2, CNPY4, GLS2, CD70, SMCO4, KIR3DL1, IGF1, CLTB, OFD1, IL12A, P2RX5, FCGR2C, CD101, CDC7, ST8SIA4, PDE4B, ALCAM, TMPRSS3, IL5RA, GPR65, FGF2, EXO1, SYNM, CSE1L, PDCD1, SH2D6, TOGARAM2, GPR137B, RHOA, ATP5MG, CD8A, ALDH1A2, BCL11B, LCORL, RPS9, GRIN1, BCL2, AXL, GPR18, HAVCR1, MINPP1, EIF3M, VCAM1, CLEC4C, SLAMF9, CBX6, MNDA, CD59, MGAM, DPYD, GIPR, CCR7, UPK3A, RAB1A, INPP5F, NOS2, CNR1, MMD, LMNB1, FOXP3, HVCN1, CD83, DAPK1, CEACAM8, RNASE2, PTGDR2, KIR2DL1, PTGER2, TMED2, PIK3IP1, C1QC, LILRA5, DOC2B, CD6, CETN3, ATIC, CXCR6, CLEC1A, FTL, COL4A4, C1QB, DUSP2, DCAF12, PQBP1, TNFSF14, FPR2, ASB2, OSBPL1A, FST, PLAU, B3GALT2, MLST8, SAMSN1, ZEB2, S100A9, KIR2DS1, MS4A6A, KLRF1, HSPA4, ZCCHC2, NOTCH3, SERTAD2, DHFR, KIR2DL3, LST1, ITGAM, CD3G, ATP6V1A, EXOC6, MS4A1, KIR2DS4, NCF1, PHLDA1, ATP5F1B, TEX264, ETS1, CHST12, HLA-DOB, COL5A3, NKG7, ABAT, GATM, ADRM1, ASGR1, TCL1A, CD200, C1orf54, L1CAM, SP100, ADAMTS3, ITIH2, TNFRSF1A, CCL3L3, FUT4, ADA2, ITGA2B, HTR2B, CD302, ITGAL, CSTB, TREM2, FZD2, TRAF3IP2, CYBB, AMT, PDIA4, FCGR2B, DRC2, CD69, CLEC4A, CD22, GPR25, DLEU7, CCR2, KLHL7, KLHL21, GZMA, MOCOS, SNURF, GRB2, RETREG1, IGSF6, MC5R, KDM4C, CLEC5A, KRT23, TREML4, CCL3L1, HNMT, PHRF1, NUF2, ITK, KIR2DL2, IL32, ESCO2, RUBCN, ACADM, AQP9, BCL6, KIR2DS5, GPT2, RNF125, CDK5, FFAR2, CD84, NAA16, PORCN, SLC25A37, DYRK2, CRTC3, SRA1, CD109, ACTR3, FCRL1, LAMC1, B3GALNT1, FN1, CD47, CENPF, LDB3, AKT3, IFT80, AIF1, MYL6B, CLIC2, CSNK2A2, CEACAM3, IL17C, RPL37A, SKAP1, SELL, IL10RB, GATA2, HIGD1A, RALB, CTBS, ISM2, APOBEC3A, TACSTD2, CD180, MAN1B1, NME8, SLC15A3, CD53, RCSD1, AKR7A3, FCRL5, TNFRSF10C, CAMTA1, CTSD, F11R, TXNIP, HRH1, ACP5, NRP2, ITGB4, GNG7, IL17RC, BTN2A2, SIGLEC9, COX7A2L, ELMOD3, CTSG, MPZL1, TLR8, MPL, KIRREL3, ADGRE1, VNN2, CCL5, SLC35B3, DEPDC5, NPL, SPP1, MSRB1, LRRC32, CCT6B, CDC5L, RAB38, ADAM28, HAL, C2CD4A, C1GALT1C1, CSRP2, ICAM3, DYNLL1, ABTB1, INKA2, CD300LF, SDCBP, AIM2, LGALS1, ABCA1, CXCR1, CXCL1, MICAL3, STAC, DGKH, C1orf162, CLEC10A, GZMK, CCL21, CREB3L4, TREM1, SIGLEC7, HSPA6, CD209, KANK2, CCL26, RNASE3, GMPR, FCAR, ALDH3A2, SIT1, IKZF1, CD37, HSD11B1, SIGLEC5, LIPA, PROK2, CD68, PSAP, CXCR2, KLRC1, FRAT2, CEBPA, HLA-DQA1, CD27, IL18BP, SAV1, LCK, TAGAP, GPRC5C, CSF2, FUT5, THBD, LAIR2, NCR2, DAB2, DAB1, PTGS2, CXCR4, CCL23, DUSP6, EIF4A1, ENTPD5, HK3, KNTC1, ALDH9A1, KRT80, ENG, CAPZA1, THUMPD2, SLA, SLC7A7, CDHR1, CD151, FABP1, GPR27, SIGLEC8, RPS7, PTGES2, IL2RB, SIRPA, IL21R, FGF18, EIF1, GNLY, GPSM3, MICB, GBP3, S100A8, PDPN, CYP27B1, DDX17, FUCA1, HDC, IL26, CLEC17A, PILRA, BCL2L1, CSTA, CCL14, PDE6C, ANXA5, DLL4, CPA3, DAXX, MMP15, ANKRD22, PTRH2, STAB1, NUCB2, PDCD6, VNN1, FZR1, IDH3A, WNT5B, PLA2G4A, CHRM3, MAPK7, CCL4, RETNLB, C5orf15, HDAC9, ARL1, SEC14L1, PRDX1, CD33, IVNS1ABP, BIRC3, GEMIN6, FRMD4A, PSMC4, CDH2, GPX1, HLA-E, LRRC42, KRT86, RAB27B, S100A4, AHCYL2, FOSB, BST2, IGFBP5, PDCD1LG2, KLRG1, ENC1, IL17F, KIR3DL2, CRYBB1, GSTA4, FABP5, EMP3, CALD1, RGS1, ASGR2, IRF1, PARVG, ALOX15, GATA3, TNFAIP2, TSLP, GAB3, CNPY3, CASP5, EVI5, MFAP3L, NIBAN3, CREB1, CR2, CD7, FCGR1A, FCN1, CFL1, PSAT1, TNFRSF17, FERMT3, CD3D, AHSA1, KIR2DS2, SIGLEC10, ICAM2, CRTAM, LRP1, FCGR3A, CCL18, YBX2, CCR9, CD96, DLC1, C2CD4B, BASP1, CA2, IARS1, RPS24, CSF1R, HOXA1, CLIC3, FSTL1, TNIP2, FES, RGS16, MAGED1, CD300LB, TREML1, GABARAP, FASLG, CCL1, HS2ST1, ZAP70, ATP6V1B2, TBX21, IL23A, CCNB1, CD19, TIMM13, S100A12, CCL20, ARHGAP15, RBMS3, CYP27A1, DBNL, P2RY10, METRNL, FOSL1, PNPLA6, CD38, RRP12, GZMH, PRC1, BLK, CD3E, CCDC88A, BIRC5, MAK, XPO6, METTL21A, RNF141, FPR1, DAZAP2, BRIP1, CRTC2, SPIB, ABCD1, CDA, CLEC7A, RRAGD, CFHR3, RAE1, SPCS3
